Paper: PMC8255968
Source: Rummagene, which extracts columns of genes from supplementary tables. Genes are given as human symbols even where the study used another organism, and not in the table's order.

Column: fphar-12-675725.nxml--FGF_subfamily
Caption: generated, which have different ligand binding and cell and tissue expression specificities (Gong, 2014; **Table 1**)  Receptor specificity of FGFsFGF1 subfamilyFGF2FGF4 subfamilyFGF5FGF6FGF7 subfamilyFGF7FGF10FGF22FGF8 subfamilyFGF17FGF18FGF9 subfamilyFGF16FGF20FGF19 subfamilyFGF21FGF23FGF11 subfamilyFGF12FGF13FGF14
Genes (15): FGF10, FGF23, FGF2, FGF14, FGF7, FGF6, FGF12, FGF22, FGF17, FGF5, FGF20, FGF21, FGF16, FGF18, FGF13
